Paper: PMC11151867
Gene lists read by software from the paper's tables and supplementary files (Rummagene). Names were converted to human gene symbols, whatever the organism studied; row order is not kept.

Column: CB-005-D3CB00106G-s006.xlsx-Overlapping_SSH_1-Human_Mice_Intersect; CB-005-D3CB00106G-s006.xlsx-Overlapping_SSH_2-Human_Mice_Intersect
Genes (29): KDM3B, U2AF2, MCM2, ARIH2, SF3A2, FHL2, CHD4, LYAR, ADNP, EWSR1, ZFP91, CNBP, MATR3, HDAC6, CHD5, DNMT1, RBP2, POLR2B, SRSF7, PARP1, FHL1, PHC2, SMYD5, ZFPL1, CBL, NFX1, PEG3, TRIM28, UBR4

Column: CB-005-D3CB00106G-s006.xlsx-Overlapping_SSH_2-Human_Rat_Intersect
Genes (8): ADNP, CNBP, TRIM28, UBR4, CHD5, PARP1, DNMT1, ZFR

Column: CB-005-D3CB00106G-s006.xlsx-Overlapping_SSH_2-Mice_Rat_Intersect
Genes (13): GIT1, TRIM28, PARP1, CNBP, CHD5, CLIP1, SYTL4, DNMT1, UBE2I, NPLOC4, CTCF, UBR4, ADNP

Column: CB-005-D3CB00106G-s006.xlsx-Overlapping_SSH_2-Human_Mice_Rat_intersect; CB-005-D3CB00106G-s006.xlsx-Overlapping_SSH_2-Human_Mice_Rat_intersect_1
Genes (7): TRIM28, CNBP, UBR4, ADNP, PARP1, DNMT1, CHD5
